Gene lists read by software from the paper's tables and supplementary files (Rummagene). Names were converted to human gene symbols, whatever the organism studied; row order is not kept.

Genes (6): C6, CD4, C5, C7, C4A, CD6
Column: fnhum-09-00254.nxml--Level_of_lesion
Caption: Nine iSCI outpatients (mean age 55.**1**)  Characteristics of patients with spinal cord injuryC8T4C6T12C4C5T9C7

Paper: PMC4420931
